Paper: PMC11536804
Source: Rummagene, which extracts columns of genes from supplementary tables. Genes are given as human symbols even where the study used another organism, and not in the table's order.

Column: 12950_2024_413_MOESM4_ESM.xlsx-Sheet1-Gene_Symbol
Genes (488): ABCB1 ABCC1 ABO ACBD6 ACBD7 ACHE ACR ACTR3 ADA ADCY3 ADORA3 ADRA1B ADRB2 AHCYL2 AHR ALDH1A1 ALDH3A1 ALK ALKBH3 ALOX15 ALOX5 AMY1A AMY2A ANXA1 ANXA3 ANXA4 ANXA8 AOC3 AP1G1 AR ARHGAP11A ARHGAP5 ARHGEF1 ASAH1 ATG4B ATIC ATP6V1H AURKC AXIN1 AZGP1 B3GAT2 BCAT2 BCL9 BLVRA BMPR1B BMPR2 BRD7 BRDT C1R C3 CA14 CA4 CA6 CACYBP CALML3 CAMK2D CAMK4 CAMKK1 CANT1 CAPN2 CAPN9 CASP3 CASR CAT CBFB CCL5 CCNA2 CCND1 CCND3 CCNE1 CD1A CD2 CDC25A CDK1 CDK5R1 CDKN3 CDY2A CENPB CES1 CFTR CHAT CHEK1 CHKB CHRM1 CHRM3 CHRM5 CITED2 CLIP4 CMAS CNDP2 COASY COG2 CPB2 CPSF3 CREBBP CS CSDE1 CSF2RB CTDSP2 CTH CTPS2 CTSV CUL1 CYB5A CYB5B CYB5R3 CYCS CYP1A1 CYP1A2 CYP1B1 CYP2A6 CYP2E1 DAPK3 DBI DDC DDO DDX50 DGKA DHODH DLD DLG1 DNMT3A DNMT3L DPP6 DPYD DPYS E2F1 ECE1 EEF1A1 EEF2 EIF2AK2 EPHB2 ERBB2 ESR1 ESR2 ESRRG ETS1 EXOC6 F13A1 F2 FABP4 FAIM FCGRT FGA FLI1 FLOT2 FNTA FNTB FTO G6PD GABRA1 GABRA2 GABRA3 GABRA4 GABRA5 GABRA6 GABRB1 GABRB3 GABRG2 GAD1 GAD2 GALM GALNT10 GAN GAPDH GK GLI1 GLI2 GLRB GLUD1 GLYCTK GMPR2 GPI GPR84 GRB14 GRIN1 GRIN2A GRK2 GRK6 GSK3B GSR GSTT2 GTF2I GUCA1B GUSB GYG1 GZMB H3-3B H3C15 HAT1 HBA2 HCAR1 HCAR2 HCK HDAC6 HGF HIF1A HK2 HMBS HMGB2 HMGB3 HMOX1 HNRNPC HOXB13 HPD HRH3 HSD17B11 HSD17B4 HSPA8 HTR1E HTR2B HTR2C HTR3A HTR5A HTR7 IDH1 IDO1 IDO2 IFNG IFNGR1 IGF1R IL6ST IQUB IRAK3 IRF1 ITGB7 ITPKC JUN KCNIP3 KDM3A KDM4E KIF11 KIF20A KITLG KLK1 KPNB1 KYNU LDHC LGALS2 LIF LIG4 LOXL3 LRBA LTF LXN MAN2A1 MAOA MAOB MAP3K10 MAP3K11 MAP3K9 MAPK14 MAPK6 MAPK9 MAPKAPK2 MARK1 MATK MB MDH1 MEF2A METAP1 METTL1 MMP16 MMP2 MMP9 MOG MPO MRI1 MS4A1 MSH2 MT-CYB MTA3 MTAP MUS81 MVK MYH2 MYNN NCBP1 NCOA2 NDC80 NDUFA3 NFAT5 NFKB1 NGLY1 NISCH NME3 NMRAL1 NMRK1 NMT1 NNMT NOS2 NPEPPS NPL NQO2 NR1D2 NR1I3 NUAK1 NUB1 NUCB1 NUDT16 NUP214 OGG1 OLA1 P4HB PABPC3 PANK1 PAPOLA PARN PARP1 PASK PAX6 PCMT1 PCNA PCSK1 PCSK9 PDCD11 PDE10A PDGFRB PDLIM1 PEBP1 PELO PGAM1 PHOSPHO1 PIK3C2G PIM3 PKIA PLA2G1B PLA2G4F PLAUR PLCG1 PMM2 PMP2 PMPCA PNLIP POLB POLD1 POLR1A POLR1F POLRMT POU1F1 PPARG PPAT PPP1R8 PPP1R9A PPP2R1A PRIM1 PRKCB PRKD2 PRNP PRPS1 PRSS1 PRSS3 PSMD14 PTGDS PTGS1 PTGS2 PTPN13 PTPN14 PTPRA PTPRC PTPRF PTPRG QPRT QTRT1 RAB27B RAB7A RABGGTA RAC1 RAC2 RAC3 RAD1 RAD51 RAD52 RB1 RBKS RBM19 RBM39 RBM41 RBP1 RBP3 RCE1 RCHY1 RENBP REPS1 REPS2 RFK RGS18 RHCG RIGI RNASEH1 RNF8 ROCK2 RORA RPSA RRM1 RXRA RXRB RXRG S100A11 S100A6 SAMSN1 SAT2 SATB2 SCMH1 SCN5A SDS SEC23A SEPSECS SERPINA6 SERPING1 SIN3B SLC6A3 SLC6A4 SLC7A11 SMAP1 SMARCA2 SMG7 SMTNL1 SNF8 SNTA1 SNU13 SOD1 SORD SOX5 SPACA3 SPDEF SPEN SRM SRP54 STARD5 STAT1 STAT5A STK17B SUMO1 SYT17 TAF13 TAF5 TAF9 TBC1D14 TBCE TCN2 TDO2 TDP1 TDRD3 THRB TIMM44 TIMM9 TJP2 TK1 TLR1 TNFRSF1A TNKS TNKS2 TP73 TPI1 TRPV6 TTR TUBB3 TXN UAP1 UCK2 UGDH UHRF1 UNG UPF3B USH1C USP14 USP19 VCP VDAC2 VEGFB VPS26A VPS4B VRK2 WEE1 WWOX XPOT XYLB YWHAG ZBTB7A ZEB1 ZFAND2B ZHX2 ZHX3 ZKSCAN5 ZNF346 ZNF692 ZPR1
